Paper: PMC4128034
Gene lists read by software from the paper's tables and supplementary files (Rummagene). Names were converted to human gene symbols, whatever the organism studied; row order is not kept.

Column: brb30004-0521.nxml--Genes_SNP
Genes (6): TEAD1, NPY, HTR3B, HTR2A, KCNC1, OPRM1
